Paper: PMC12419434
Source: Rummagene, which extracts columns of genes from supplementary tables. Genes are given as human symbols even where the study used another organism, and not in the table's order.

Column: medi-104-e44242-s001.xlsx-Supplementary_File_S3_CS-GEO_di-id
Genes (144): ACKR4, ACSM2A, AMDHD1, AMN1, ANKRD22, ANKRD36B, ANXA3, ARG1, BCL2A1, BMX, BTNL3, BTNL8, C1QC, C8orf88, CARD16, CASP5, CCDC17, CD163, CD177, CD19, CEACAM6, CFD, CHPF2, CLEC4D, CLEC4E, CLEC5A, CLIC3, CNTNAP3, COL5A3, COX16, CPD, CPQ, DAAM2, DDIT4L, DEFA4, DHX32, DPF2, DSC2, ECHDC3, ERFE, F5, FCAR, FCGR1A, FGF13, FKBP9, FOLR3, FPR2, FREM3, GADL1, GAGE1, GALNT14, GK3, GLYATL1, GPR84, GRB10, GRHL2, GYG1, H4C4, H4C8, HLA-DQA1, HNRNPL, HTRA1, ID3, IL18RAP, IL1R1, INSC, IRAK3, KCNE3, KCNH8, KCNJ15, KL, LCN10, LECT2, LHFPL2, LILRA5, LIN7A, LIX1, LPAR4, LRG1, LRRN1, LY96, MAOA, MBOAT2, MCEMP1, MMP9, MPPED2, MS4A4A, MTX1, NDUFB3, NME8, NOG, NQO2, NSG2, OLAH, PMF1, PRL, PRRG4, PRSS33, RPL22L1, SEMG1, SERTAD3, SHKBP1, SHOC1, SHOX, SIPA1L2, SLC22A1, SLC22A4, SLC26A8, SLC38A5, SLIRP, SLPI, SRPK1, ST6GALNAC3, TCIRG1, TGFBR3, TIMM8A, TLR5, TMEM272, TMEM45B, TMT1B, TNFAIP6, TNFRSF25, TPST1, TST, TXN, TZMP1, UBE2S, UQCRQ, USP43, VANGL2, VMP1, VPS9D1, VSIG4, WDFY3, WWC2, XRCC2, ZNF404, ZNF438, ZNF439, ZNF467, ZNF521, ZNF536, ZNF566, ZNF608

Column: medi-104-e44242-s002.txt--geneID; medi-104-e44242-s004.txt--geneID
Genes (21): ANXA3, ARG1, CLEC4D, DSC2, FOLR3, FPR2, GALNT14, IL1R1, KCNE3, LILRA5, LRG1, LY96, NQO2, SLC22A4, SLC26A8, SLC38A5, TLR5, TST, TXN, VMP1, WDFY3
